Paper: PMC9886283 (part 138 of 238)
Gene lists read by software from the paper's tables and supplementary files (Rummagene). Names were converted to human gene symbols, whatever the organism studied; row order is not kept.

Column: Table1.XLSX-target_module_dn_symbol-Unnamed_94
Caption: Click here for additional data file
Genes (2407): A2M AAK1 AARS1 ABCA1 ABCB6 ABCC3 ABCD1 ABCE1 ABCF1 ABCF3 ABHD11 ABHD14A ABHD5 ABHD6 ABHD8 ABI3BP ABL1 ACAA2 ACACA ACAP2 ACAT1 ACAT2 ACKR3 ACKR4 ACOT7 ACOX2 ACP3 ACP6 ACTB ACTG2 ACTL6B ACTN3 ACTR1A ACTR3B ACVR2A ACYP2 ADAM10 ADAM11 ADAM30 ADAM8 ADAMTS1 ADAT1 ADCY2 ADCY8 ADD3 ADGRA2 ADGRE5 ADGRG1 ADGRL3 ADGRL4 ADIPOQ ADM ADO ADORA3 ADPGK ADPRM ADRA2A AEBP1 AFG3L2 AGK AGO2 AGPAT4 AGRN AHCY AHCYL1 AHNAK2 AK1 AK2 AKAP3 AKR1A1 AKR1B1 AKR1B10 AKT1 ALDH1B1 ALDH3B1 ALDH5A1 ALDOA ALG5 ALKBH4 ALOX12 ALPK1 AMBRA1 AMD1 AMDHD2 AMOT AMPD1 AMPD2 ANAPC2 ANAPC5 ANGEL1 ANGPT2 ANGPTL4 ANK1 ANKHD1 ANKMY1 ANKRA2 ANKRD11 ANKRD17 ANKRD26 ANKRD49 ANKRD6 ANKZF1 ANO1 ANO2 ANOS1 ANP32A ANP32B ANP32E ANTKMT ANXA11 ANXA7 AOC2 AOC3 AOPEP AP2B1 AP2S1 AP3B2 AP3D1 AP3M2 AP4E1 AP4S1 AP5M1 APIP APMAP APOBR APPBP2 APPL1 ARB2A ARF1 ARF4 ARF5 ARF6 ARFIP2 ARG2 ARHGAP1 ARHGAP12 ARHGAP17 ARHGEF1 ARHGEF10L ARHGEF16 ARHGEF3 ARHGEF4 ARHGEF6 ARHGEF9 ARID4B ARL14 ARL15 ARL2BP ARL6IP4 ARL6IP5 ARMC6 ARMCX1 ARMCX2 ARMCX6 ARNT2 ARPC1A ARPC1B ARPC5 ARPC5L ARPP19 ARRB1 ARRB2 ARSA ART4 ASB7 ASB9 ASF1B ASGR1 ASIC1 ASIC2 ASNSD1 ASPH ASPN ASXL1 ATF1 ATF2 ATF3 ATF6B ATG14 ATG2A ATG4B ATP11B ATP13A3 ATP1A1 ATP1B1 ATP2B3 ATP5F1E ATP5IF1 ATP5MC1 ATP5MC2 ATP5MC3 ATP5MF ATP5MG ATP5MJ ATP6V0E1 ATP6V0E2 ATPAF2 ATR ATRN AURKA AVPR1A B2M B3GALT2 B3GAT3 B3GNT3 BAALC BABAM2 BAG2 BAG6 BAK1 BANF1 BASP1 BAZ1A BBS9 BBX BCAM BCAP29 BCKDK BCL11A BCL11B BCL2L13 BCL3 BCL7C BCLAF1 BCS1L BDH1 BECN1 BEST1 BET1 BICD2 BID BIK BIN3 BIRC5 BLK BLM BLMH BLVRA BMI1 BMS1 BNIP3L BOP1 BPGM BRCA1 BRD1 BRD7 BRD8 BST2 BTBD3 BTBD8 BTG3 BUB1 BUD23 BYSL C10orf95 C11orf24 C1GALT1C1 C1RL C2CD5 C3orf18 C6orf62 C9orf78 CA2 CA5B CA6 CAAP1 CABIN1 CABP1 CACFD1 CACNA1C CACNA1H CACNA2D3 CACNG2 CACNG3 CAD CALCOCO1 CAMK1G CAMKMT CAND2 CANT1 CANX CAPN2 CAPNS1 CAPZA2 CARD9 CARM1 CASC3 CASP10 CASP6 CASP7 CASQ1 CASS4 CAST CAT CBFA2T3 CBL CBR3 CBX3 CBX5 CBY1 CCDC177 CCDC186 CCDC22 CCDC6 CCDC86 CCDC9 CCK CCL18 CCL23 CCL4 CCN1 CCNA2 CCNB1 CCNB2 CCNF CCNG1 CCNI CCNO CCPG1 CCRL2 CCT3 CCT4 CCT5 CD151 CD164 CD209 CD27 CD28 CD2AP CD300C CD320 CD3E CD40 CD48 CD52 CD59 CD68 CD7 CD74 CD84 CD93 CDA CDADC1 CDC123 CDC20 CDC25A CDC25C CDC27 CDC40 CDC42 CDC45 CDC7 CDCA3 CDCA4 CDH1 CDH11 CDH16 CDH9 CDK1 CDK19 CDK4 CDKL3 CDKN1B CDKN2D CDKN3 CDO1 CDT1 CEBPB CEBPD CELF2 CENPA CENPF CENPM CENPN CENPQ CEP250 CEP55 CEP63 CEP70 CEP85 CETN3 CFAP45 CFAP46 CHAC1 CHEK2 CHGA CHGB CHI3L2 CHMP1B CHMP4A CHMP6 CHMP7 CHST11 CHST3 CHUK CIAO3 CIB1 CIDEA CILP CIRBP CKAP5 CKLF CKS2 CLDN10 CLDN4 CLDN7 CLEC1A CLEC2D CLEC7A CLIC1 CLIC4 CLP1 CLSTN1 CLUL1 CMKLR1 CMTM6 CNDP2 CNGA1 CNIH4 CNN2 CNN3 CNNM1 CNNM2 CNOT7 CNR2 CNTLN CNTN1 COA1 COA7 COASY COG2 COG4 COL1A1 COL4A4 COL4A6 COL6A1 COL6A2 COL9A3 COLQ COMMD4 COMMD8 COMP COPB2 COPG1 COPZ1 COPZ2 COQ10B COQ9 CORO1A CORO1B COTL1 COX10 COX17 COX5A COX6B1 COX8A COXFA4 CPE CPNE1 CPNE3 CPQ CPSF4 CPSF6 CPSF7 CPT1A CR1 CREB3 CREB3L1 CREBBP CRELD1 CRHBP CRIPT CRKL CRLF3 CRMP1 CRTAP CRTC1 CRYL1 CRYM CRYZ CS CSE1L CSF3R CSK CSNK1G1 CSPG5 CSRP1 CST3 CSTF1 CSTF2 CSTF2T CTBP1 CTC1 CTCF CTNNBL1 CTNND1 CTPS1 CTSA CTSD CTSL CUL4A CUL4B CUL7 CX3CL1 CXCL10 CXCL14 CXCL6 CYB5A CYB5R1 CYC1 CYP2D6 CYP39A1 CYP4F11 CYTH1 CYTH2 CZIB DAG1 DAP3 DARS1 DBF4B DCAF15 DCAF4 DCAF6 DCHS1 DCLRE1A DCLRE1B DCPS DCTD DCTN1 DDAH1 DDB1 DDB2 DDIT4 DDX1 DDX21 DDX25 DDX31 DDX54 DDX56 DEF6 DEFB1 DENND1B DENND4B DENR DERA DERL2 DFFA DGCR2 DGKA DGLUCY DHODH DHRS1 DHX15 DIDO1 DIO2 DIO3 DIPK1A DIPK2B DIS3 DLD DLG3 DLGAP5 DLL3 DMAC2 DMAC2L DNAAF2 DNAI2 DNAJB1 DNAJC16 DNAJC17 DNAJC22 DNAJC9 DNALI1 DNASE1L1 DNM1 DNM2 DNMT1 DNMT3A DNTTIP2 DOC2A DOCK9 DPF2 DPM1 DPP4 DPT DPYSL3 DR1 DRAM1 DRAP1 DRC3 DSCAM DSG2 DTL DTNA DTX3 DUOX1 DUS1L DUSP3 DUSP6 DYNC2H1 DYNLRB1 E2F1 E2F3 E2F8 EBAG9 EBLN2 EBNA1BP2 EBP ECHDC1 ECHDC2 ECHS1 ECI1 ECI2 ECM2 ECT2 EDC3 EDN1 EDNRA EED EEF1A2 EEF1AKMT3 EFCAB11 EFEMP2 EFNA1 EFNB3 EFS EGFL6 EGR4 EHHADH EHMT1 EHMT2 EIF2S2 EIF3F EIF3M EIF4A1 EIF4EBP1 EIF4G2 EIF5 ELAC2 ELAVL2 ELK1 ELK3 ELOVL6 ELP1 EMC6 EMC7 EMC9 EMILIN1 EMP1 EMP3 EMX2 ENG ENO1 ENOPH1 ENPEP ENPP1 ENTPD7 ENTREP2 EP400 EPB41L2 EPHA1 EPHA5 EPHB1 EPN2 EPN3 EPS15L1 EPS8 ERBB4 ERGIC3 ERMAP ERMP1 ERN1 ERP29 ERP44 ESM1 ESPL1 ESR2 ESRRA ETF1 ETFB ETV3 ETV6 EVPL EXD2 EXO1 EXOSC2 EXOSC4 EXTL2 EYA3 EZH2 F12 FABP4 FABP5 FADD FADS2 FAH FAM124B FAM149B1 FAM168A FAM168B FAM171A1 FAM216A FAM222B FAM32A FAM3A FANCG FARP1 FARS2 FARSA FASTKD2 FAU FAXDC2 FBL FBLN2 FBXL15 FBXL7 FBXO21 FBXO22 FBXO34 FCGR2B FCRL2 FDFT1 FEN1 FEZF2 FFAR3 FHIT FHL2 FKBP10 FKBP1A FKBP3 FKBP4 FLNA FLNB FLOT2 FLRT1 FLT1 FLT3LG FMO5 FNBP1L FOSL1 FOXC2 FOXD2 FOXJ3 FOXM1 FOXN3 FOXO4 FOXP3 FPR3 FRG1 FTH1 FTL FUT1 FUT8 FUT9 FXR2 FYCO1 FZD1 FZD5 FZD9 G3BP1 G6PC3 GABPB1 GABRA2 GABRB3 GAL GAL3ST1 GALNT1 GANAB GAPVD1 GAR1 GATA6 GATD3 GBF1 GBP2 GCC1 GCH1 GCNT1 GDAP2 GDF15 GDI1 GDPD2 GEMIN2 GEMIN6 GET1 GFER GFPT1 GFPT2 GFUS GGCT GGNBP2 GID8 GINS2 GIPC1 GJA1 GJB3 GJC1 GLB1 GLRX GLRX2 GLT8D1 GMEB1 GNA15 GNAI2 GNAL GNE GNG12 GNL3L GNPAT GNPDA1 GOLGA2 GOLGA7 GOLGA8A GOLPH3L GOLT1B GPATCH2L GPATCH8 GPC4 GPC5 GPD2 GPHN GPLD1 GPN2 GPN3 GPR137 GPR19 GPR63 GPR65 GPR85 GPSM2 GRB14 GRB2 GRB7 GREM1 GRIK1 GRSF1 GRTP1 GRWD1 GSDMB GSTA1 GSTK1 GSTM5 GSTP1 GTF2A2 GTF2B GTF2H5 GTF2IRD1 GTPBP2 GTPBP8 GTSE1 GUF1 GYS1 H2AC25 H2AZ1 H2BC11 H2BC21 HADH HADHA HAPLN2 HAS2 HBP1 HCFC1 HDAC11 HDAC3 HDAC5 HDC HDLBP HEATR1 HEATR6 HELZ HEMK1 HES2 HFE HIF1A HILPDA HINFP HIP1R HJURP HK1 HLA-A HLA-DMB HLA-F HLTF HMG20B HMGA1 HMGB1 HMGB3 HMMR HNRNPD HNRNPF HNRNPL HOXA10 HOXA2 HOXB3 HOXB6 HOXB7 HOXB9 HOXC10 HOXC13 HPCA HPCAL1 HPCAL4 HPD HPRT1 HPS1 HPS6 HPSE HRH3 HRK HSD17B10 HSD17B12 HSD17B4 HSP90AA1 HSPA12A HSPA1A HSPA6 HSPA8 HSPB1 HSPB7 HSPBP1 HSPD1 HSPG2 HTN3 HTR2A HTT IARS1 IARS2 IBTK ICAM2 ICAM3 ICAM5 ICMT IDH1 IDH3B IER3 IFITM3 IFNGR2 IFRD2 IFT22 IFT25 IFT81 IGF2R IGFBP4 IGSF1 IGSF3 IL10RA IL12RB2 IL15 IL18R1 IL18RAP IL1A IL1R1 IL1RAPL1 IL22RA1 IL2RG IL32 IL36G IL36R IL4R IL6ST ILF2 IMMT IMP3 IMPACT INAVA ING2 ING3 INHBA INKA2 INPP5B INPP5K INTS11 INTS14 INTS15 INTS9 IP6K1 IPO5 IPO7 IQGAP1 IQGAP2 IQSEC2 IQSEC3 IRF1 IRF2BP1 IRF7 ITGA5 ITGB1BP2 ITGB3BP ITGB5 ITIH2 ITIH3 ITM2A ITPR1 IVD IZUMO4 JADE1 JADE2 JAK2 JAK3 JARID2 JCAD JHY JMJD1C JMJD4 JMJD6 JPT1 JUN JUP KANSL1L KARS1 KAT2B KAT5 KAT7 KCNA1 KCNAB2 KCNAB3 KCNC4 KCND1 KCNH6 KCNIP2 KCNJ6 KCNJ9 KCNK7 KCNMB4 KCNN1 KCTD15 KCTD9 KDM3B KDM4A KDM5A KDM6A KEAP1 KHDC4 KIAA0232 KIAA0319 KIF15 KIF17 KIF18B KIF1A KIF20A KIF20B KIF22 KIF2C KIF3A KIF4A KIFBP KIFC1 KLC1 KLF11 KLF2 KLF5 KLF8 KLF9 KLHDC2 KLHDC3 KLHL12 KLHL22 KLHL24 KLHL25 KLHL27 KLHL29 KLHL36 KMO KPNA2 KPNA4 KPNA5 KRT10 KRT14 KRT18 KRT19 KRT32 KRT7 KTN1 KXD1 LAGE3 LAIR1 LAMB2 LAMB4 LAMP1 LANCL1 LAPTM4B LBR LCAT LDHA LDHB LEF1 LFNG LGALS1 LGALS4 LHPP LIF LIG1 LIG3 LIG4 LILRA3 LILRB3 LIMD2 LIMK2 LIMS1 LIMS2 LIPA LMAN2 LPAR2 LPAR6 LPCAT3 LPGAT1 LRBA LRCH3 LRFN3 LRP10 LRP12 LRPAP1 LRRC17 LRRC2 LRRC20 LRRK1 LRRN2 LRRN3 LRRTM4 LSM14B LSM2 LSM4 LSM5 LSM8 LSP1 LSS LST1 LTBP3 LUC7L LUC7L2 LUM LUZP1 LY86 LY9 LYPLA1 LZTR1 MACROD1 MAD1L1 MAD2L1 MAGEL2 MAK MAK16 MALL MALT1 MAN2A1 MAN2A2 MAN2B2 MAP1A MAP1B MAP1S MAP2 MAP2K2 MAP2K7 MAP3K3 MAP3K7CL MAP4 MAPK10 MAPK1IP1L MAPK6 MAPK8IP2 MAPK9 MAPKAPK2 MAPRE1 MARK4 MATK MAZ MBOAT2 MBOAT7 MBP MBTD1 MC4R MCC MCM10 MCM2 MCM3 MCM3AP MCM4 MCMBP MCPH1 MCRS1 MCTS1 MCUR1 MED1 MED23 MED25 MEF2D MELK MEST METTL17 METTL5 MFGE8 MFHAS1 MFN2 MGA MGAT1 MGAT2 MGLL MGRN1 MIA3 MICB MID2 MIER2 MIF MILR1 MINAR1 MIPEP MIS18A MKRN2 MLEC MLLT11 MMP12 MMP14 MMP15 MMP17 MMP24 MMP27 MMP9 MMRN2 MNMIP1 MNS1 MOB1A MPC2 MPPED1 MPPED2 MPST MPZL1 MRGBP MROH7 MRPL13 MRPL15 MRPL16 MRPL19 MRPL2 MRPL20 MRPL23 MRPL4 MRPL40 MRPL57 MRPL58 MRPS11 MRPS12 MRPS15 MRPS16 MRPS22 MRPS28 MRPS33 MRPS34 MRTFA MRTFB MSL1 MSN MSRB1 MST1R MT3 MTCL1 MTHFD1 MTIF2 MTMR3 MTMR4 MTMR9 MTNAP1 MTOR MVB12B MVD MXD1 MYBPH MYC MYCBP MYF5 MYH14 MYL6B MYL9 MYO10 MYO15B MYO16 MYO1F MYT1L MZF1 MZT2A NAA15 NAA50 NAAA NAALAD2 NABP1 NACA NADK NAGK NALF2 NASP NBR1 NCAN NCAPG2 NCAPH NCK2 NCLN NCR3 NDC1 NDN NDOR1 NDRG2 NDRG4 NDST1 NDUFA3 NDUFAF1 NDUFAF3 NDUFB11 NDUFB2 NDUFS3 NDUFS8 NDUFV1 NEB NEDD4 NEIL3 NEK7 NELFA NENF NEO1 NETO2 NEUROD6 NFE2L2 NFIB NFIX NFKBIA NFKBIL1 NFU1 NFYB NGF NGRN NHLH2 NHLRC2 NID1 NIN NIPSNAP1 NISCH NIT2 NME4 NNMT NOAZFP NOL3 NOLC1 NONO NOP53 NOSIP NOTCH2 NOTCH3 NOTCH4 NOX4 NPC2 NPDC1 NPEPL1 NPLOC4 NPM3 NQO1 NR0B2 NR1H3 NR2E1 NR2F2 NR2F6 NR3C1 NR3C2 NR4A3 NRAS NRDC NRDE2 NRIP1 NRIP2 NRL NRP2 NRTN NSFL1C NSL1 NT5DC2 NT5DC3 NT5E NT5M NTSR2 NUBP2 NUCB2 NUCKS1 NUDCD3 NUDT3 NUMB NUP155 NUP58 NUP62 NUP85 NVL NXN NXPH3 OAZ1 OCEL1 OGDHL OGFRL1 OLA1 OR12D3 ORC2 OSBPL10 OSER1 OSGIN2 OVOL1 OVOL2 OXA1L OXSM OXSR1 P2RX1 P2RX7 P4HB PACS1 PAFAH1B3 PAFAH2 PAICS PAK5 PALLD PALS1 PAM PAMR1 PANK2 PAPOLA PAPSS2 PARP1 PARP2 PARP4 PAXBP1 PAXIP1 PBX3 PBXIP1 PCBD1 PCCB PCDH12 PCDH17 PCDH8 PCDH9 PCDHB11 PCDHB6 PCDHGC3 PCIF1 PCLAF PCLO PCM1 PCMT1 PCNA PCNP PCSK5 PCYT1B PDCD11 PDCD5 PDCD6IP PDCL PDE3A PDE4A PDE6B PDGFRA PDGFRB PDHX PDIA5 PDIA6 PDK1 PDLIM2 PDPN PDPR PDYN PEBP1 PEG10 PEMT PER1 PEX10 PEX12 PEX26 PEX5L PFDN1 PFDN5 PFDN6 PFKFB1 PFKP PFN1 PFN2 PGAM1 PGAP1 PGD PGLS PGM3 PGM5 PGP PGRMC1 PGRMC2 PHACTR4 PHB1 PHF1 PHF10 PHF20 PHF21A PHF24 PI3 PI4K2A PI4KA PIAS4 PICALM PIEZO2 PIGF PIGH PIGL PIGP PIGQ PIK3C2B PIK3C2G PIK3R3 PIK3R4 PIK3R5 PIN1 PIP5K1C PITRM1 PJA2 PKMYT1 PKP2 PLA2G4A PLD3 PLEC PLEK PLEKHA5 PLEKHA6 PLEKHB2 PLEKHF1 PLEKHH3 PLEKHM1 PLEKHO2 PLK1 PLTP PLVAP PMAIP1 PMP22 PMPCA PNISR PNMA1 PNMA2 PNMT PNO1 PNP PNPLA2 POFUT1 POLL POLR1C POLR1E POLR2C POLR2E POLR2I POLR2L POLR3D POLR3G POLR3K POP1 POP5 POP7 POPDC2 POU3F3 PPARA PPARG PPIA PPIB PPIH PPM1G PPP1CA PPP1CC PPP1R10 PPP1R11 PPP1R14B PPP1R16B PPP1R7 PPP1R8 PPP2R1A PPP2R2A PPP2R3C PPP4C PPP4R1 PPWD1 PRC1 PRCP PRDX1 PRDX4 PRDX6 PRF1 PRIM2 PRKAA2 PRKAB2 PRKAG1 PRKAG2 PRKCSH PRKDC PRMT3 PRMT5 PRPF18 PRPF19 PRPF38B PRPF39 PRPF4 PRPH2 PRR16 PRR7 PRRC2C PRSS16 PRSS23 PSAT1 PSD4 PSIP1 PSMA3 PSMA7 PSMB3 PSMB4 PSMB6 PSMC4 PSMC5 PSMD10 PSMD12 PSMD2 PSMD8 PSME2 PSMG1 PSMG2 PSPH PSTPIP2 PTAFR PTCD1 PTCH2 PTDSS1 PTGDS PTGER2 PTGER3 PTGER4 PTGES2 PTGES3 PTH1R PTK2 PTMA PTP4A2 PTPN12 PTPN18 PTPRE PTPRF PTPRH PTPRK PTPRN2 PTPRT PTRH2 PTTG1 PTX3 PUF60 PUM2 PUS1 PUS7 PWP1 PXDN PXMP4 PYCR1 QPRT QRICH1 QSOX1 QTGAL QTMAN QTRT1 QTRT2 R3HCC1 R3HDM2 R3HDM4 RAB11A RAB11FIP2 RAB13 RAB14 RAB1B RAB20 RAB22A RAB28 RAB29 RAB40B RAB40C RAB4A RAB5A RAB9A RABEP1 RABGAP1 RAC3 RAD21 RAD51C RAD52 RAD54B RAD54L RAD9A RADX RAE1 RAF1 RAI2 RALGAPA1 RALGAPB RAN RANBP1 RANBP10 RAP1B RAP1GAP2 RAPGEF3 RAPSN RARG RARRES1 RASGRF1 RASGRP2 RASGRP3 RASSF1 RASSF8 RBBP7 RBBP8 RBCK1 RBM14 RBM23 RBM28 RBM34 RBM42 RBM8A RBMS1 RCAN2 RCAN3 RCBTB1 RCC1L RCN2 RCOR1 REEP4 REEP5 REL REPIN1 REV1 RFC2 RFC3 RFC5 RFK RFTN1 RFWD3 RFX3 RGCC RGL2 RGP1 RGS1 RGS10 RHBDF1 RHBDL1 RHOT2 RIC8A RIDA RIF1 RIMBP2 RIMS3 RIN2 RIOK2 RIOK3 RIT2 RLN2 RMC1 RNASE1 RNASE6 RNASEH2A RND2 RND3 RNF10 RNF122 RNF125 RNF128 RNF141 RNF19A RNF24 RNF38 RNF4 RNGTT RNH1 RNMT ROBO4 RPA1 RPA2 RPA3 RPE RPF1 RPH3AL RPIA RPL11 RPL13 RPL13A RPL14 RPL15 RPL17 RPL19 RPL24 RPL26L1 RPL27 RPL27A RPL29 RPL30 RPL31 RPL32 RPL34 RPL36AL RPL37 RPL37A RPL4 RPL6 RPL7A RPLP0 RPLP1 RPN1 RPS13 RPS14 RPS15A RPS2 RPS23 RPS24 RPS25 RPS27 RPS27A RPS27L RPS29 RPS3 RPS3A RPS4X RPS6 RPS6KA2 RPS6KA6 RPSA RRAGA RRP15 RRP1B RSAD1 RTL8C RTN1 RTN4 RTP4 RTRAF RUFY1 RUSC2 RUVBL2 RWDD3 RXRA RXRG RXYLT1 S100A13 S1PR4 S1PR5 SAC3D1 SACK1E SACM1L SALL2 SAMD14 SART1 SCAMP3 SCAND1 SCARB1 SCARF1 SCCPDH SCD SCN2B SCN4A SCNM1 SCNN1B SCNN1D SCP2 SCRN3 SDAD1 SDCBP SDHAF1 SDHB SDR39U1 SDS SEC13 SEC14L2 SEC23A SEC61A1 SEC61B SEH1L SELENBP1 SELENOT SELP SEMA4G SENP6 SERF2 SERPINB6 SERPINE1 SERPINE2 SERPINF1 SERTAD2 SERTAD3 SETBP1 SETD1A SETD5 SETDB1 SEZ6L SF1 SF3A1 SF3A3 SF3B1 SF3B2 SF3B3 SFPQ SFRP5 SFT2D2 SFXN1 SGCE SGK1 SGSM2 SH3BP2 SH3GL2 SH3GL3 SHB SHMT1 SHMT2 SHOC2 SHQ1 SIGMAR1 SIRT4 SIT1 SIX1 SKIC8 SLAMF8 SLC12A7 SLC12A8 SLC14A2 SLC16A4 SLC17A5 SLC19A2 SLC1A6 SLC20A1 SLC24A3 SLC25A1 SLC25A11 SLC25A15 SLC25A16 SLC25A3 SLC25A37 SLC26A2 SLC28A3 SLC29A3 SLC2A11 SLC2A6 SLC30A9 SLC31A1 SLC35B1 SLC35D1 SLC37A4 SLC39A4 SLC39A6 SLC44A1 SLC4A7 SLC52A1 SLC67A1 SLC7A1 SLC7A4 SLC7A7 SLC7A8 SLC8A2 SLC9A8 SLCO1C1 SLIRP SLK SMAD2 SMARCA4 SMARCC1 SMARCD2 SMARCE1 SMC2 SMC4 SMCHD1 SMG9 SMPD3 SMPDL3B SMURF2 SNCB SNED1 SNF8 SNRNP25 SNRNP40 SNRPB SNRPC SNRPD1 SNRPD3 SNRPE SNRPF SNRPG SNRPN SNUPN SNX17 SNX3 SNX6 SNX7 SOD2 SORBS1 SORD SOS1 SOWAHC SOX13 SOX21 SOX4 SP3 SPAG5 SPAG6 SPATS2L SPC25 SPDL1 SPG21 SPOCK2 SPOCK3 SPOP SPRY1 SPTBN5 SPTLC1 SQLE SRF SRGAP2 SRM SRPRB SRRD SRRM1 SRSF3 SRSF6 SS18L1 SSB SSBP1 SSR2 SSRP1 ST13 ST6GALNAC2 ST7 ST8SIA3 STAC STAM2 STAMBP STAP1 STAT2 STAT6 STEAP1 STIL STIM1 STK25 STK38L STOM STOML2 STUB1 STX10 STX4 STXBP2 STYXL1 SUGCT SUPV3L1 SUV39H2 SUZ12 SYF2 SYNDIG1 SYNJ2 SYNPO SYP SYT13 SZT2 TADA3 TAF1A TAF1B TAF1D TAF5 TAF7 TANC2 TANK TAPBP TARBP2 TARDBP TARS1 TAS2R16 TATDN2 TBC1D15 TBCD TBP TBPL1 TBR1 TBX19 TBXAS1 TCEA1 TCEAL2 TCERG1 TCF7L2 TCFL5 TCN1 TDG TDP1 TEDC2 TEKT2 TELO2 TENM3 TENT4A TERF1 TERF2IP TES TESK1 TEX10 TFDP1 TFDP2 TFE3 TFF3 TGFA TGFB1 TGFBI TGIF2 TGM3 THAP11 THAP3 THBS3 THBS4 THOC2 THRAP3 TIAL1 TIE1 TIMCC TIMELESS TIMM13 TIMM17B TIMM23 TIMM8A TIMM9 TINF2 TIPARP TIPIN TJAP1 TJP2 TKFC TKT TLCD3A TLE1 TLN2 TLR3 TLR6 TLR7 TM4SF5 TMED3 TMEM106C TMEM109 TMEM11 TMEM131 TMEM134 TMEM135 TMEM160 TMEM258 TMEM35A TMEM53 TMEM59 TMEM8B TMEM97 TMPO TMPRSS4 TMSB10 TMX1 TMX4 TNFAIP2 TNFAIP6 TNFAIP8 TNFRSF10B TNFRSF11A TNFRSF1A TNIP1 TNNI2 TNNI3K TNNT3 TNRC6B TOB2 TOLLIP TOM1 TOM1L1 TOMM20 TOMM34 TOMM70 TOP1 TOP2A TOP2B TOP6BL TOPBP1 TOR1A TOR1AIP1 TP53 TP53BP1 TP73 TPBG TPGS2 TPM1 TPRA1 TPRKB TPST1 TPX2 TRAF2 TRAF3 TRAK2 TRAPPC3 TRAPPC4 TRIAP1 TRIB1 TRIB3 TRIM15 TRIM2 TRIM21 TRIM28 TRIM3 TRIM31 TRIM32 TRIM46 TRIM52 TRIM68 TRIP10 TRIP13 TRMT1 TRMT11 TRMU TRPC4 TRPC6 TRPM1 TRPV2 TSC22D3 TSKS TSKU TSNAX TSPAN1 TSPAN6 TSPYL1 TSR1 TST TTBK2 TTC1 TTK TTLL1 TTLL3 TTYH1 TUBA1A TUFM TULP3 TULP4 TWF2 TWIST1 TXLNA TXNDC9 TXNL4A TXNRD1 TXNRD3 TYMS TZMP1 UAP1 UBA1 UBA2 UBA52 UBAP1 UBE2B UBE2D1 UBE2D4 UBE2G1 UBE2N UBE2S UBE2V2 UBE3C UBFD1 UBIAD1 UBTF UBXN6 UCK2 UEVLD UGDH UMPS UNC5B UNC5C UNG UPF2 UQCR10 UQCRFS1 URI1 UROS USF2 USP1 USP2 USP20 USP22 USP3 USP33 USP34 USP39 USP46 USP48 USP49 USP7 VAC14 VAMP1 VAPA VAPB VAT1 VAV2 VBP1 VCL VCPIP1 VDAC1 VDAC3 VEGFA VIM VIP VPS11 VPS26C VPS28 VPS39 VPS4A VPS72 VPS8 VRK1 VSTM4 VTI1B WASF2 WASHC5 WBP2 WDR13 WDR33 WDR37 WDR41 WDR43 WDR76 WDR82 WEE1 WFDC1 WHRN WNK1 WNT5B WT1 WTAP WWC1 WWP2 XCL1 XK XPNPEP1 XPO1 XPO6 XPO7 XPOT XRCC1 XRCC5 XRCC6 YARS2 YBX1 YBX3 YEATS4 YIF1A YIPF6 YKT6 YME1L1 YTHDC1 YTHDF2 YTHDF3 YWHAE ZBED8 ZBTB14 ZBTB3 ZBTB39 ZC3H11A ZC3H12A ZC3H4 ZC3HAV1 ZCCHC24 ZDHHC17 ZDHHC18 ZDHHC6 ZER1 ZFAND3 ZFAND5 ZFC3H1 ZFP30 ZMAT4 ZMYM1 ZMYM4 ZNF12 ZNF142 ZNF146 ZNF154 ZNF215 ZNF234 ZNF235 ZNF254 ZNF273 ZNF276 ZNF281 ZNF32 ZNF324 ZNF337 ZNF34 ZNF343 ZNF354A ZNF385D ZNF395 ZNF442 ZNF446 ZNF484 ZNF536 ZNF544 ZNF550 ZNF586 ZNF623 ZNF629 ZNF654 ZNF667 ZNF675 ZNF688 ZNF696 ZNF75D ZNHIT3 ZNHIT6 ZNRD2 ZSCAN5A ZSWIM8 ZWILCH ZXDC ZZEF1 ZZZ3
